Paper: PMC9822106 (part 6 of 178)
Source: Rummagene, which extracts columns of genes from supplementary tables. Genes are given as human symbols even where the study used another organism, and not in the table's order.

Column: pcbi.1010761.s009.xlsx-Endo_GEMs-V471
Genes (27): UBLCP1, RASD1, NRL, IL1R2, MAML1, CEBPD, ENO2, ZBTB44, DDIT4, UNC13D, IREB2, CCDC3, PCID2, KAT7, PM20D2, BKGD, STYX, ZNF841, ZNFX1, IQSEC1, SSBP2, EEIG1, DOP1A, LYL1, CCL3, EPB41, UMAD1

Column: pcbi.1010761.s009.xlsx-Endo_GEMs-V472
Genes (24): GOLGA4, SYNGAP1, SLC20A1, EAF1, PDGFD, AMT, SH3BP2, COCH, ARID3A, FBXO3, LIMS2, PUS7L, FUOM, TATDN2, ZXDA, NKG7, ZFPM1, SBNO2, KMT2B, STMN1, HDAC7, DIS3, LYRM1, RBM43

Column: pcbi.1010761.s009.xlsx-Endo_GEMs-V473
Genes (26): ANKRD55, KLHL18, FBXW7, PALMD, LPCAT4, LAMC1, SOCS1, POC1B, SPINT1, TMEM144, IGFBP5, MAN1A1, XPO1, VPS36, ARMC2, INSR, BMAL1, LMBRD2, GAK, IL24, LIPT1, LIPT2, TPM1, NEXN, DEPP1, INPP4B

Column: pcbi.1010761.s009.xlsx-Endo_GEMs-V474
Genes (22): NPPC, PDGFB, SPIN2B, KLF9, USP10, APOBEC3G, ZNF792, ELF3, RASA4, CYB5R5, IGFBP5, ARIH1, HAVCR2, IKZF5, QSOX1, ZNF350, ISG20L2, CAPN3, IFFO1, TBC1D25, NACC2, MPHOSPH9

Column: pcbi.1010761.s009.xlsx-Endo_GEMs-V475
Genes (23): SMPD1, DPYSL2, CYTH3, MAP7D3, ABCA4, ZBTB18, OAS2, GLCCI1, STC1, ZNF552, ABI3, THUMPD1, SLC16A13, TAOK2, NOD2, PRR5, ZMYND8, GSE1, RNF113A, MED13L, H2BC21, ABHD15, ARID3B

Column: pcbi.1010761.s009.xlsx-Endo_GEMs-V476
Genes (23): UGCG, UBXN2A, CD68, IKZF4, LETMD1, DDIT4, CUTC, VAMP1, ZFYVE16, PABIR3, TSPAN2, COL7A1, SACM1L, ITGA6, ADAM19, SMIM14, TMX3, RPS27, ECD, GRAMD4, CD28, SLCO4A1, GSPT2

Column: pcbi.1010761.s009.xlsx-Endo_GEMs-V477
Genes (27): CEP120, ZNF329, LMBR1L, KLF9, G2E3, ARL11, SLC14A1, FES, BRD10, SNX10, ECE1, S100A2, ARHGAP35, PPM1D, FBXL3, KRT19, MRPS31, PALMD, MRTFB, HTT, ERMAP, ZNF91, ACSS1, ZKSCAN3, SLC37A3, ING3, NIBAN2

Column: pcbi.1010761.s009.xlsx-Endo_GEMs-V478
Genes (21): CHERP, PCNA, PRDM15, DENND3, SELENON, ICE2, MTO1, KANSL3, SERPINB8, CYB561D1, NLRP1, ZDHHC17, ZNF726, GNAQ, ATR, INTS1, LEPR, POU2F1, BLTP3B, ATF3, CCDC32

Column: pcbi.1010761.s009.xlsx-Endo_GEMs-V479
Genes (25): SUGCT, MLXIP, CPM, DYSF, AFF1, VPS45, ZNF324, ZNF304, GOLPH3, EHF, ZFC3H1, HCFC1, NEK4, USP20, AGFG1, PPBP, LRFN1, MAN2B1, LYNX1, KCTD20, ELK4, DNASE1, EID2B, GOLGA4, HAVCR2

Column: pcbi.1010761.s009.xlsx-Endo_GEMs-V480
Genes (27): RNF111, EZH1, ADAM12, RPS6KA3, MSC, SPTLC2, ABRAXAS1, KIAA0825, ZNF43, GPCPD1, TUBA1B, SCAPER, LYG2, SOX9, MLLT6, DPEP2, LMTK1, SPRR3, ZNF230, IER5L, ZNF512, CP, ABI3BP, LYSMD3, BCL2, SFXN3, CTBP2

Column: pcbi.1010761.s009.xlsx-Endo_GEMs-V481
Genes (27): PECR, SIDT2, CSF3, DMAC2L, CDK17, PUM1, KANSL1, CABP4, SLC35A1, TLR6, IPMK, CD86, SEMA3B, TPD52, SYTL2, DYSF, TSGA10, NUP50, BLOC1S6, ITPRIP, DNAAF1, CPT1A, CBL, EFR3A, USP22, RNF122, ITPRID2

Column: pcbi.1010761.s009.xlsx-Endo_GEMs-V482
Genes (25): TRPS1, DUSP22, ZNF302, S1PR3, MTF1, TNFSF8, CMTM8, FN1, ADM, CLIC3, ZNF432, POU3F1, CCDC88B, JUP, DAPL1, TTYH3, SNIP1, PDGFRA, SCO2, PRMT9, SECISBP2L, NDST2, RBL1, COL6A1, LPIN2

Column: pcbi.1010761.s009.xlsx-Endo_GEMs-V483
Genes (24): RAB27A, SESN2, NCOA4, MPP7, RAP1GDS1, NOCT, RAB37, IST1, MAD2L1, AP3S2, B4GALT5, IFITM10, IGFLR1, STIM2, MSRB1, CDK10, PEAR1, MZB1, MPRIP, FBXO46, RELCH, PTCD3, TNRC6C, CCDC191

Column: pcbi.1010761.s009.xlsx-Endo_GEMs-V484
Genes (25): PARP4, APOL1, RIN2, FBXO31, TLNRD1, YJEFN3, OVOL1, CCL17, MYBL2, HFE, ZNF583, UFL1, PREX1, ZNF224, REV3L, RUBCN, TAOK1, YY1AP1, TENT5A, RRAS2, GCLC, DNAJC10, FGD4, FAM111A, APOBEC3C

Column: pcbi.1010761.s009.xlsx-Endo_GEMs-V485
Genes (24): PHKB, ETFBKMT, TFE3, PRKX, DENND11, IGF2, MLLT6, CP, ADAMTS1, SLC6A16, PXN, CCNL2, ZNF256, TNFRSF13B, TBC1D19, KCNA3, NADSYN1, MYC, SENP1, DIS3L2, WDR83, RAB21, PLOD2, TNKS2

Column: pcbi.1010761.s009.xlsx-Endo_GEMs-V486
Genes (25): SEC16A, AGO4, USP35, GLYR1, CLASP1, COL7A1, CXCL17, ZNF552, FAM13B, BNIP3, FRY, TBPL1, RAB8B, MLLT6, DHX58, STK11, PTPRG, AQP1, HOXD9, SGK1, SDR39U1, ZMAT1, FGL2, NAPEPLD, MMEL1

Column: pcbi.1010761.s009.xlsx-Endo_GEMs-V487
Genes (26): LSR, MGA, RNASE6, MPHOSPH9, OMA1, NDOR1, FASLG, MAP1LC3A, TAOK1, UBXN2B, KCTD13, MIDN, XRN1, FSTL1, F8A3, ZSCAN25, CLCA2, RND3, ZBED6, CCNT1, POU2F2, TPRG1, PPIL2, TMEM245, NRAS, SNTB2

Column: pcbi.1010761.s009.xlsx-Endo_GEMs-V488
Genes (26): IRF7, CEP162, RTKN2, UBE2G2, EXOC4, SERPINB5, RUFY2, TBC1D31, NAP1L3, IGIP, GPM6B, PIK3CB, RASGRP3, CD83, KIF20B, MICU2, MTSS1, FAM193B, MLKL, PDE7B, PIK3C2A, CCL28, ADAM15, CDK12, SLC9A9, TCEAL9

Column: pcbi.1010761.s009.xlsx-Endo_GEMs-V489
Genes (27): ZBTB48, ACAA2, RNF38, ZBTB39, RARA, KLHL15, SOX4, STIM2, BNIP3, TMEM63A, SMARCA2, SERPINI1, PLCG1, SEC24A, ZBTB16, CLMN, HELZ2, GZMH, PCYT1A, ZNF304, EPHA2, H2AZ1, H1-3, ZNRF1, SNAPC4, PPP1R35, CLEC11A

Column: pcbi.1010761.s009.xlsx-Endo_GEMs-V490
Genes (25): CNOT4, TMEM229B, PRKACA, TM4SF1, FGFR1, RXRA, FANCA, XIAP, S100B, IRF2BP2, BASP1, PPWD1, RB1, RAI14, VCL, ASPN, UBE2V1, ZNF100, CHN2, RAF1, TSPYL2, RALGPS2, STAT2, RINL, LRFN1

Column: pcbi.1010761.s009.xlsx-Endo_GEMs-V491
Genes (25): ZNF646, R3HDM2, ARL5B, CXCL13, PAFAH2, DIPK2B, ABCA2, WDR48, SNX14, ZNF92, GATA2, FAM24B, ZNF554, RGS9, CCL23, BTN3A1, PCNX4, PPIP5K2, SLC2A11, LSR, CLMB, ZNF331, PTCD3, PIP5K1B, CREM

Column: pcbi.1010761.s009.xlsx-Endo_GEMs-V492
Genes (24): CDK13, RASA3, APPL1, FAM13A, PLXND1, UQCC5, PDP1, TUBB6, MAPK11, DNAJB4, CFH, UNK, CSKMT, IL1RN, LYAR, PDE6B, SLC11A1, CRIM1, MMAA, KLHL28, ZDHHC7, SWT1, PODXL, SPOCK2

Column: pcbi.1010761.s009.xlsx-Endo_GEMs-V493
Genes (28): NICN1, MMEL1, CHSY1, SDC4, BMPR2, LAMC2, JAK2, MFHAS1, CSRP2, VWA1, CYB561D1, HPS4, BMP2K, PPP2R5E, RNF24, C5AR1, CAPN7, CYSLTR1, ANTXR2, SNTB2, C11orf21, LMTK3, FEM1A, FANK1, BATF, STIM2, CYTH3, CPNE2

Column: pcbi.1010761.s009.xlsx-Endo_GEMs-V494
Genes (24): RFXAP, IVNS1ABP, TP53I11, MTMR9, LATS1, LMTK3, CP, ST3GAL6, NQO1, PABPC1L, TMEM106B, TCF20, H1-2, MXI1, RAB20, LPCAT2, MBOAT7, WDR37, ASCC3, PRKAA1, ATP2B4, SLC2A13, SMAD1, TRIOBP

Column: pcbi.1010761.s009.xlsx-Endo_GEMs-V495
Genes (26): TMOD2, RPP21, ZNF675, PGLYRP2, PDGFB, GLCCI1, HBA1, CLEC10A, TMCC3, FOXO3, MGST1, PLAGL1, SACM1L, GSTM3, APOLD1, INSR, FMO4, HYAL2, DGKQ, VPS37B, PTPN12, GPR183, AP1S2, ADM5, CXCL9, PRR14

Column: pcbi.1010761.s009.xlsx-Endo_GEMs-V496
Genes (26): NGLY1, SZT2, ZNF10, HIPK3, RASGRP3, BRICD5, PGM2L1, SKI, NKD2, CXCL13, RHOJ, EXOC4, PILRA, ARMCX3, ADAMTS1, LPCAT1, SAMD4A, ZNF562, ICA1, RAP1GDS1, LTB4R, ZNF382, SHC1, SPOP, DOK3, TCL1A

Column: pcbi.1010761.s009.xlsx-Endo_GEMs-V497
Genes (24): SLC30A7, RHPN1, CCL28, ESF1, CYB5D1, BTN3A3, KICS2, HHAT, ABHD14A, EFNA5, TMEM60, LENG8, FKRP, ZNF671, HNRNPLL, MGP, ADNP2, C21orf91, BKGD, MIIP, SENP6, TRAPPC8, MYL5, CSTB

Column: pcbi.1010761.s009.xlsx-Endo_GEMs-V498
Genes (28): PLPP5, DYNC2I1, CEMIP2, HRH2, IFT38, ANKRD28, GPR65, BCL11A, F3, GALNT7, ZCCHC18, VILL, NLRX1, TCEAL9, NEU1, LIPA, ACKR3, CCL13, CCDC186, CLIC5, INO80B, GAB3, DOCK2, FBN1, SYNJ2BP, PIGA, KIAA0586, SH2B2

Column: pcbi.1010761.s009.xlsx-Endo_GEMs-V499
Genes (26): TOR4A, SLC25A37, ZNF517, ARL8B, FAM53C, MARCO, GATD3, SMAD9, ARID1B, RNF157, USP4, IFI30, CCR10, USP35, CSAD, SATB1, IL17RA, KBTBD11, C16orf54, SDC2, CXCL14, TTC33, ZNF844, TFPI, ZNF765, SQLE

Column: pcbi.1010761.s009.xlsx-Endo_GEMs-V500
Genes (25): PLK2, ZNF397, EHBP1L1, STMN1, KIF22, TMEM144, SYS1, GRN, ALDH3A1, ERRFI1, GNAQ, BANP, RAF1, SYNGR1, RDH10, NAF1, CLDND2, ETS2, CA13, ACLY, TASOR, JUP, ATXN1, LSM14B, PCDH9

Column: pcbi.1010761.s009.xlsx-Endo_GEMs-V501
Genes (25): PLCL2, ZNF37A, DPF3, RNF220, LINS1, FGR, ZNF569, TIGD1, HSPA2, NEU1, C19orf38, GNG11, ADAMTS4, NPIPB15, HEATR3, UBA1, ERRFI1, NF1, NGLY1, NBPF3, CCL4, ANGPTL2, ZNF335, HNRNPUL2, PIM2

Column: pcbi.1010761.s009.xlsx-Endo_GEMs-V502
Genes (26): YJEFN3, DEPP1, MAVS, IL4R, R3HDM2, E2F5, RRAD, CASS4, TSLIG3B, CDKN1C, GLYR1, RSAD2, AGAP4, INAFM1, ZNG1B, ANO9, ADCY7, BOD1L1, RASGRP1, BEX5, CLDN14, ZSWIM6, SLC16A13, C10orf95, RPS29, MARCKS

Column: pcbi.1010761.s009.xlsx-Endo_GEMs-V503
Genes (24): SUPT6H, SLC25A24, MEI1, CNTNAP3B, NLRC3, SOX17, PIK3R1, ATXN7L3B, TNFRSF11B, DEFB1, MYB, USP33, VCPIP1, DOP1B, SCN3B, FPR3, TAB2, LAMC1, DST, SPI1, CISH, FAM13C, CPEB4, SESTD1

Column: pcbi.1010761.s009.xlsx-Endo_GEMs-V504
Genes (24): CITED2, PTBP2, CCDC18, LPGAT1, TUBB, VHL, RFX3, ANKRD17, TRIM58, ZNF845, PLXND1, CCDC82, LRP1, RBMXL1, TSC2, ITGA2, OCLN, CEP170, TGM2, CREB3L2, MROH1, CNFN, ZKSCAN2, SNX13

Column: pcbi.1010761.s009.xlsx-Endo_GEMs-V505
Genes (24): STMN1, GXYLT1, RDH11, MAP3K7CL, PDPN, C1QTNF3, LY6K, ANKRD55, FOXO3, SNAI2, ANKAR, ADAMTS1, DMKN, OLFML2A, DNAH1, SLC25A44, ZDHHC20, RNASE7, ZNF644, RPRD2, PMP22, EHMT2, NBPF11, SUN1

Column: pcbi.1010761.s009.xlsx-Endo_GEMs-V506
Genes (25): MCOLN1, THAP6, RASA4, LTB, ABR, F2R, POLR2A, ZCCHC3, PIP5K1B, LRRC2, THBS4, ZNF839, IST1, BLK, CCAR2, CD38, PEAR1, IL23A, ARIH1, ENPP2, PABPC3, KRT6B, ITPKB, ENO3, CKS2

Column: pcbi.1010761.s009.xlsx-Endo_GEMs-V507
Genes (26): DPP8, CCP110, ZMAT1, CCDC28A, SPHK1, PILRA, SS18L1, TRMT13, IL36G, MTFP1, TAGLN, HHAT, TENT5C, PATJ, PLEKHA1, OAS1, ITPRID2, ADA, STS, SLC25A30, CHKB, LRIG1, ATOSB, LRRC37B, EXOC3, MVD

Column: pcbi.1010761.s009.xlsx-Endo_GEMs-V508
Genes (26): MLLT10, SSBP3, TSPAN1, TBC1D15, BNIP3L, HDAC9, UBXN11, MMRN2, TMEM86B, LIG4, ADGRE1, PDZK1IP1, TAMALIN, MCF2L2, APPL1, DNMT3A, CASP10, TUBA1B, PHF6, MMP14, CLEC5A, CPNE8, WDR6, ZNF573, LY9, RAB37

Column: pcbi.1010761.s009.xlsx-Endo_GEMs-V509
Genes (27): DBF4, MYO6, SGK3, GATA2, KLHL15, MAP4K4, GPR65, RELCH, CHRNA1, PDLIM3, PEX1, TNFAIP2, PLXDC2, PRR4, FOSB, TMEM131L, LRRC15, STK39, GATA3, CLEC7A, ARHGAP17, SOS1, CYP1B1, FNDC3B, ESCO1, F5, PLK2

Column: pcbi.1010761.s009.xlsx-Endo_GEMs-V510
Genes (26): CYP4V2, SUGP2, ZFPM1, TMEM88, P2RX7, ADARB1, ATF7IP2, SST, AGFG2, ELMO2, SBNO2, RDH5, PIEZO2, TSC22D1, CLDN7, RHOU, CNOT8, CDC20, PRRC2A, YJEFN3, ZNF792, PHKG1, GPR162, WDR82, TMEM255B, ZDHHC20

Column: pcbi.1010761.s009.xlsx-Endo_GEMs-V511
Genes (23): EGR1, SNRK, PAFAH2, CEP128, MMP2, ZNF573, SNX9, OCLN, RIT1, ATXN7L2, RRAGB, ANKDD1A, VPS13A, B3GNT5, ABCA4, KCNJ2, RIC8B, RAB27A, TIPE1, SNCG, TMCC3, BGN, ACVRL1

Column: pcbi.1010761.s009.xlsx-Endo_GEMs-V512
Genes (25): CWC25, MARCKSL1, S1PR1, DIP2A, EML4, SRGAP2C, XPO1, RFX5, GBP1, USF1, PLTP, ULK1, DMKN, TMEM245, ZNF304, MAP4K5, POLR2J2, TMEM87B, KLF2, XYLT1, EID3, CAPN3, AHCYL2, RIT1, C9orf72

Column: pcbi.1010761.s009.xlsx-Endo_GEMs-V513
Genes (26): DENND4A, DYSF, FAM24B, EXOC6, ATOSA, LY96, NIBAN1, RAD1, SLFN13, HIP1, DPF2, ZNF257, MSLN, RIPK2, SMAGP, ADARB1, METTL18, PARP15, USP22, SH2D3C, SHC1, MT1M, ZNF493, IRF9, UBN2, SETD1A

Column: pcbi.1010761.s009.xlsx-Endo_GEMs-V514
Genes (24): USP47, ENO3, POLK, SERPINB8, ARRDC2, NPEPPS, INTS3, ZNF467, NSUN3, RAB20, GABPA, SCX, NUMA1, HSPB1, STAU2, MDFIC, HSPG2, ACTB, ZFC3H1, EPHA2, NLRX1, MPZ, TPD52, SEMA6B

Column: pcbi.1010761.s009.xlsx-Endo_GEMs-V515
Genes (25): MYLK, RPS6KA3, XCL2, CHMP7, SYNPO, CCL20, ANKRD44, EPAS1, MMP7, GPHRB, NADK, GDPD1, SAT1, FAM219B, LIMA1, GNGT2, DENND3, MDFIC, CREB1, GK, FRYL, PPP1R10, MYSM1, CLMN, MALT1

Column: pcbi.1010761.s009.xlsx-Endo_GEMs-V516
Genes (26): BEX3, MYD88, ZNF74, GLCCI1, KCNMB3, WBP1, ATM, MPV17L, S100A16, IGFLR1, GLUL, MAP1LC3B2, ZNF217, SOD2, PTGR3, DLG4, ZBTB38, KMT2C, VPS41, TMEM144, NRDE2, FABP4, SPIB, XRRA1, OXR1, AP1AR

Column: pcbi.1010761.s009.xlsx-Endo_GEMs-V517
Genes (25): RPP21, POMT1, CDK10, RESF1, ENO2, PELI1, PSCA, CCDC142, SLC24A1, PAFAH2, SMIM22, MYADM, TRIP12, TMEM182, GARIN2, ATXN7, IGFBP4, KCNJ8, SFXN3, NT5C3A, ZNF524, PPP2R5E, NCF2, CXCL12, DOCK10

Column: pcbi.1010761.s009.xlsx-Endo_GEMs-V518
Genes (26): RASA4, CDK10, VPS39, PYROXD2, XPO6, LAIR1, ZNF275, B3GNT7, ARHGEF37, TUBGCP4, RCAN1, CEBPA, OBI1, PGF, SUPT3H, ZNF527, DUSP1, FIZ1, USP6, TCAP, PLAUR, FASTKD5, PDLIM5, SSBP2, FCHSD1, MAPK11

Column: pcbi.1010761.s009.xlsx-Endo_GEMs-V519
Genes (24): PIGM, BCL3, AMPD3, ZNF761, SLC9A6, UBA1, CERT1, EMP2, ABCD4, AKTIP, ZHX2, IL18R1, SMPD1, ALG11, KIF20B, ITPR1, CPD, HHAT, NPW, KIF13B, ZCCHC10, ZNF117, MMP2, EFHC1

Column: pcbi.1010761.s009.xlsx-Endo_GEMs-V520
Genes (25): CD1D, LENG1, MAML3, DUSP22, BOD1L1, TAS2R4, WASHC1, GNAQ, GOLGA4, ALKBH6, LCAT, CNTRL, RNPC3, USF3, GATAD2A, H1-3, ZNF302, FBXO3, NDRG1, ARHGAP11B, NTRK2, TMEM191B, FAM13C, MALT1, BCAT1

Column: pcbi.1010761.s009.xlsx-Endo_GEMs-V521
Genes (25): ARSB, FKBP4, SLC2A4RG, SGIP1, CCDC82, SULT1A1, NLRC5, MAP3K14, SMIM14, PUM1, LYAR, ZNF562, SST, ADAMTS4, TRMT1, PYGO2, CDKN2A, CPT1A, ZFYVE26, LGR6, ACBD4, SLC36A1, ACACB, ACCS, TFEB

Column: pcbi.1010761.s009.xlsx-Endo_GEMs-V522
Genes (26): ZNF248, LIMK1, PNPLA8, CXCL17, ITPRID2, IL11RA, CCNL2, ZBTB34, POLG2, MYBL1, RP2, RFWD3, GAK, ZFC3H1, ZNF644, ZSCAN12, CEP295, ZNF540, RFTN1, C12orf75, ZBTB41, KDM2A, TMEM176B, POGZ, FOSL2, STX11

Column: pcbi.1010761.s009.xlsx-Endo_GEMs-V523
Genes (24): PPP2R5E, ASRGL1, SPAST, JAKMIP1, ZBTB38, YPEL2, CPAMD8, CLN8, NLRP12, FBRSL1, ATG7, PRKCB, ECM1, TRPM7, EPHA2, RPS29, SETD5, MNMIP1, ZNF680, HEXD, ADAM17, PCLAF, CMIP, ITGA9

Column: pcbi.1010761.s009.xlsx-Endo_GEMs-V524
Genes (27): ACP6, EPHA2, SH2D3A, NPEPPS, HIP1R, C9orf72, ZNF595, PDGFD, NBPF3, NKG7, NR3C1, FZD10, CKB, SLC9A8, CDC14A, AKT3, C5orf63, ZFP30, DPT, RBM48, SWT1, RPL23A, BEST1, RASSF3, HSD17B7, TMEM116, APMAP

Column: pcbi.1010761.s009.xlsx-Endo_GEMs-V525
Genes (25): MRTFB, DOP1A, EPG5, RAB8B, AKAP17A, UHRF2, ARID1A, CFAP20, ETV6, COL5A3, AXL, SEC24A, WIPF2, CD28, SLF1, EPB42, CPEB3, TMEM164, BORCS6, LAMP5, UQCC5, FAM117A, RPS6KB1, ATP6V1B2, EMILIN2

Column: pcbi.1010761.s009.xlsx-Endo_GEMs-V526
Genes (22): ZNF430, RDH11, TRABD2A, ABCD4, CMTM2, PRKD3, LRRC8C, SAMD4A, GAS1, ICA1L, MCTP2, FAM221A, SUMO4, SYNPO2, PPBP, SOS2, MXD1, FBN1, CTSL, RGS1, CCNYL1, CRYZL1

Column: pcbi.1010761.s009.xlsx-Endo_GEMs-V527
Genes (24): CDK12, FCRLB, LHPP, MBTPS1, GPX1, SLC2A11, CYRIA, ADCK1, LIPA, SLC6A16, PPBP, PCNX4, RAF1, PTPRN2, HIP1, KAT8, RENBP, RHOV, PLOD2, GPR162, SESN1, INPPL1, NFKB1, CATSPER2

Column: pcbi.1010761.s009.xlsx-Endo_GEMs-V528
Genes (22): MAPKAPK2, MDM4, TIMP3, ANKS3, RBL1, CNTRL, UACA, HMGCS1, SWT1, ATG13, PLPP1, DNHD1, SLC7A7, ITPRIP, DYNC1LI2, ZSWIM6, SLC2A11, GADD45G, ITFG1, PCYT1A, TRMT2B, PCED1B

Column: pcbi.1010761.s009.xlsx-Endo_GEMs-V529
Genes (25): MLKL, CHD8, GBA2, AP4S1, PARP15, AKAP8L, ZNF256, OSTM1, GAS6, SMIM5, ZNF257, SLC46A3, MPZL2, STK39, MBD3, MYSM1, MLH3, ZNF225, NEK4, SEMA4A, EME2, PDGFRL, AGER, CD93, B3GNT5

Column: pcbi.1010761.s009.xlsx-Endo_GEMs-V530
Genes (23): LRCOL1, IRAG1, RBP7, SH2D3C, ABCB7, NUP153, INPP5K, GTF2IRD2, FXYD1, FABP3, CEBPB, C5orf63, BCL2L1, CSTF2T, TNRC6A, AGA, CACNB1, METTL18, CTSB, SLC27A3, UBE2W, RNF220, RCOR3

Column: pcbi.1010761.s009.xlsx-Endo_GEMs-V531
Genes (23): ZNF524, PRKD3, ZBP1, ARRB1, PHLDA1, MED23, CD2, ITPRIPL1, ITGB2, SORBS2, ZNF264, EHMT1, OGT, MLLT3, APOA1, CPNE2, NRDE2, SLC25A35, CMC1, SLC16A11, MT1F, ZNF284, RDH5

Column: pcbi.1010761.s009.xlsx-Endo_GEMs-V532
Genes (25): NEK8, APOD, ATXN7L2, COL6A1, ESR2, TOR1AIP2, HCFC1, KRT8, ZNF761, STN1, ICA1, PM20D2, GZMH, CLDN7, TMLHE, ZNF251, GLE1, CHST2, IGFBP7, MATN3, SLC30A4, SETBP1, WDR82, SGK1, SLCO2B1

Column: pcbi.1010761.s009.xlsx-Endo_GEMs-V533
Genes (26): GLIPR2, CFL2, TPCN2, CXCL14, RREB1, MT1M, AMY2B, BAZ2B, FHIT, TAF3, THAP7, SWT1, DHFR2, MRPL1, MZF1, TLE4, MEF2D, PHF2, LILRA2, TRANK1, TRAF1, ZFP30, ZFR, OSGEPL1, NFIB, POGZ

Column: pcbi.1010761.s009.xlsx-Endo_GEMs-V534
Genes (23): CREB1, NRP2, CPEB2, KLRD1, CCR7, TIMP2, MYB, MAP2K7, C2orf68, MT1E, FBXO44, HSPBAP1, EIF3C, RNF138, NACA2, CPE, DNAJC5, ADM5, GPR68, PPP2R2B, NUDT16, ACTA1, KIF2A

Column: pcbi.1010761.s009.xlsx-Endo_GEMs-V535
Genes (26): PTPRB, VMO1, FRS3, MORN3, RASSF4, KIF20B, JOSD1, DENND4A, MRGPRF, PCIF1, SUPT20H, RBM12B, CSNK2A2, MFGE8, PCOLCE, SMG7, SLC25A35, BLVRB, MCM3AP, UBXN11, UMAD1, TCL1A, NTNG2, KRIT1, CCNL2, ARSB

Column: pcbi.1010761.s009.xlsx-Endo_GEMs-V536
Genes (23): RASD1, ENO3, FAM91A1, LIN37, PRCD, AMIGO2, HMOX1, FDCSP, RCAN1, FSTL1, SCAMP1, CDKN3, HTT, HDIP1, PLAGL2, LRRC75A, PPP1R10, SLC25A36, RRM2B, IFIT3, PARP16, SPAG9, OMA1

Column: pcbi.1010761.s009.xlsx-Endo_GEMs-V537
Genes (24): ZC3H18, ATP11A, ZNF169, SPMIP8, DUOX2, ZNF141, SMAD5, VPS37B, ADGRG3, ZNF467, FGD2, CEP192, IER5L, EGLN1, NSUN3, CAVIN3, CXCL12, PI4KB, ZNF92, IL17RB, SSH1, BPGM, PILRA, H1-0

Column: pcbi.1010761.s009.xlsx-Endo_GEMs-V538
Genes (28): METTL16, TMEM167B, DLC1, SCN1B, FICD, RERE, CREBZF, ARL14EP, PPP1R9B, SLC25A42, TAL1, FXYD3, RPL7, RCAN2, CLEC7A, SLC38A10, PPWD1, RGS9, FSAF1, SIK3, TANGO6, HPS4, CP, ENO3, FAM111A, ERO1B, BRICD5, ADNP2

Column: pcbi.1010761.s009.xlsx-Endo_GEMs-V539
Genes (25): HNRNPLL, IL1R2, BEND7, PKN2, KRT6A, SLC30A7, CATSPERG, ANXA3, PTGES, CD2, C11orf96, RBM33, CA9, IQSEC1, EPB41, MYO15B, DOK3, HELLS, STAM2, ENDOV, LETM2, GHRL, GPX3, STX16, AGAP2

Column: pcbi.1010761.s009.xlsx-Endo_GEMs-V540
Genes (23): SP3, DDHD1, FAM43A, DRC12, MT1X, COQ10A, CREB5, CD2, CLEC5A, ZNF2, RCAN1, CEP78, PIK3CA, TPM1, ARIH2, SLC25A36, SPRY1, ETV6, CD302, JAG2, CACNB1, FMO5, H1-4

Column: pcbi.1010761.s009.xlsx-Endo_GEMs-V541
Genes (26): ZFR, DGKD, ZDHHC2, SERPINI1, RAPGEF2, NCDN, HIPK3, ALDH1A3, CCL11, IKZF3, GPC3, TNXB, IST1, REXO1, BCKDHA, ZKSCAN2, SLC46A3, TMED5, PRSS22, MDM4, REV3L, HMGB2, PFKFB3, PPP1R14A, ARHGEF11, TOR1AIP2

Column: pcbi.1010761.s009.xlsx-Endo_GEMs-V542
Genes (25): TSPAN32, GHRL, CLEC4G, SLC25A37, PPIF, TMEM41B, USP28, ATG9A, RAI14, FAM53C, TBPL1, PLEKHG3, RGPD5, PIF1, NR3C1, OXSR1, ZNF155, CCND2, KDM4B, SQLE, CNOT4, MAP3K11, SNX9, PASK, SGSM3

Column: pcbi.1010761.s009.xlsx-Endo_GEMs-V543
Genes (26): PRKCH, LIX1L, ARAP3, RPS29, SUPV3L1, MMP7, GALNT11, SPEF2, QSOX1, EML3, ACSF3, CFB, PPP1R3D, TIRAP, ASB1, IL12RB1, RAB27A, NOL4L, VPS41, ERMP1, WAPL, STRADA, ASXL2, TRMO, ZSWIM8, WDR26

Column: pcbi.1010761.s009.xlsx-Endo_GEMs-V544
Genes (23): SFI1, RAB39B, NEDD9, SNX10, ABAT, TGFBRAP1, ZNF540, CNST, IFIT1, KAT6A, ZNF280D, UXS1, ZNF671, ARHGAP17, PURB, NUP107, RALGAPA2, PNPLA2, C1S, COL3A1, ABCA7, TACC3, TBC1D24

Column: pcbi.1010761.s009.xlsx-Endo_GEMs-V545
Genes (21): ZNF429, TRIM5, ZBTB14, RNF130, EME2, PDGFRA, HIVEP2, SCG5, RORA, POGZ, PDLIM5, HDIP1, CYBB, MAP4K4, KCTD18, POLR2J2, ITPR2, PERP, ZNF37A, IKBKB, YPEL1

Column: pcbi.1010761.s009.xlsx-Endo_GEMs-V546
Genes (24): TBCD, DAPK1, FBLN2, HCFC1, PALMD, BDP1, FAM193A, TRMT1, PBX4, KIN, DUSP28, STX1A, CXCL9, MIIP, EBI3, GFI1, CCNK, TMEM87B, TBC1D15, SRGAP2B, CRABP1, NTNG2, PDZD4, TREM2

Column: pcbi.1010761.s009.xlsx-Endo_GEMs-V547
Genes (25): PPP1R12B, WFDC2, LAMB1, MT1F, KANK3, CCDC3, TFDP2, CEP192, ZNF141, PTGS2, CCDC18, LAPTM4A, NPIPB15, EFNA1, PIAS3, TYK2, OTUD7A, AMPD2, TLR5, GPR183, ZNF517, PDZD4, CWC25, RORA, ZNF595

Column: pcbi.1010761.s009.xlsx-Endo_GEMs-V548
Genes (24): USP22, BNC2, GPC3, BCL11A, KPNA5, MMP12, B4GALT1, CCL28, NUP210, CIDEB, SERINC5, SIDT2, ZDHHC17, EPCIP, USP36, E2F3, TNC, SCN3B, PLPP5, HPS1, RCAN2, RLN1, ETNK1, CYGB

Column: pcbi.1010761.s009.xlsx-Endo_GEMs-V549
Genes (26): ASB7, KLHL36, ZGLP1, PPM1K, DUSP4, ALG12, SELL, MT1M, CLDN4, DEFB1, SLC16A10, GJB2, S100A16, SBNO1, RANGRF, PDGFB, ZNF217, ATXN7L1, C10orf95, C6orf47, CYB5D1, PLTP, H3-5, TNFSF8, SCAI, SMARCA2

Column: pcbi.1010761.s009.xlsx-Endo_GEMs-V550
Genes (27): EDEM1, CCDC186, ZNF280C, BLOC1S6, SUPV3L1, BOLA2B, FAM110D, S100P, RALGPS2, SFSWAP, LPCAT1, SETD5, KHDC4, ZNF16, GTF3C1, CES4A, RLN2, CH25H, INSL3, MAP1B, BLTP2, TM4SF1, STX17, METTL3, TUBB2B, ICA1, TRIM14

Column: pcbi.1010761.s009.xlsx-Endo_GEMs-V551
Genes (25): SYMPK, AGO1, ATP6V0A1, SARM1, AP2B1, SLC2A13, CITED2, PPP4R3B, SLC25A53, ACP5, DYRK1A, UBOX5, AP3M1, SCIMP, C5orf22, ZNF707, NPHP3, P2RX7, NOCT, PLIN2, HUS1, RELCH, CCDC152, THY1, NFATC1

Column: pcbi.1010761.s009.xlsx-Endo_GEMs-V552
Genes (26): DOP1B, CDKN1C, SNCG, IDNK, DBF4B, CCDC152, CPQ, TNRC6A, PROSER1, ZNF678, ID4, NCCRP1, TAGLN, STRADA, LEF1, LPGAT1, SENP6, ZNF550, STMN3, ZNF652, EFHC1, PRSS27, RCOR1, CTDP1, SEL1L3, RALGDS

Column: pcbi.1010761.s009.xlsx-Endo_GEMs-V553
Genes (21): DRC12, CDK11B, IKBKE, SMCO4, EPHA1, ABL2, ZNF142, TMCC3, COCH, TMEM170A, CXCL12, CCDC144A, JARID2, ZMYND11, C3, CD52, UQCC5, VSIG1, ABHD17A, PLAGL1, RXRA

Column: pcbi.1010761.s009.xlsx-Endo_GEMs-V554
Genes (23): PPM1A, BDP1, CYTL1, CFAP20, CUL3, ZNF234, COG1, ABLIM1, TM7SF2, SUPV3L1, GNLY, MUC1, KRT13, NOSTRIN, STAT5A, SP4, SMOX, CDCA7, RPL3, C2CD4B, INTS3, ZNF700, KRT1

Column: pcbi.1010761.s009.xlsx-Endo_GEMs-V555
Genes (23): NSUN6, TAF1C, ZNG1E, MSI2, GPD1L, RPTOR, TRAF1, ARL11, PHF8, TSC22D2, CISH, SUZ12, ZBTB49, CDC42EP4, KLF12, CUL5, HIP1, CATSPER1, ATG7, CMIP, CD209, SETX, TAF1A

Column: pcbi.1010761.s009.xlsx-Endo_GEMs-V556
Genes (26): CACNA2D4, PRRT2, POLK, ASF1A, RC3H2, CDK5R1, SERINC2, PABIR2, GZMM, SNX9, PLCB1, ISG20, DMTF1, PXYLP1, PLAGL2, ZNF257, FHIT, SNX20, BCL2L11, DUSP1, IL6R, TAS2R4, CTC1, DHX34, WHAMM, PCID2

Column: pcbi.1010761.s009.xlsx-Endo_GEMs-V557
Genes (22): MMEL1, KRT19, ARL8A, SULT1C4, RFFL, CLN8, DENND3, HS3ST1, TMCO6, XPC, AGAP9, TNFRSF21, MAP3K1, ZNF142, ETV7, COLGALT2, CCDC30, PRSS22, JARID2, AGAP2, TIMP3, NFKBID

Column: pcbi.1010761.s009.xlsx-Endo_GEMs-V558
Genes (23): AQP3, ZNF844, FIZ1, TRIM25, SZT2, SBNO2, FOLR2, TESPA1, DIP2A, HHAT, TUBB4B, ELP2, USP47, TC2N, PDE7A, DGKD, STK36, CDK5RAP1, RAPGEF3, BROX, SAMD3, USP6, LFNG

Column: pcbi.1010761.s009.xlsx-Endo_GEMs-V559
Genes (23): ZNF765, CCDC152, KDM3B, MSL1, TNPO3, ZNF689, ZNF257, MAP4K4, ZNF518B, DPP8, PTGS1, DAAM1, C1orf162, RASSF3, TRIP12, COL5A3, DMAC2L, AKAP17A, MARF1, INO80B, SENP6, KIF13A, RERE

Column: pcbi.1010761.s009.xlsx-Endo_GEMs-V560
Genes (25): PCED1B, NIBAN1, TRIM5, SELENOP, MEPCE, GARRE1, ZNF76, GDF11, TSPOAP1, ZDHHC18, RNF111, PANK4, LAMC2, EMILIN2, ETV6, NOTCH1, BCAT1, MPRIP, PPFIBP1, MAP3K1, TPRN, RAB30, RB1, SLC8A1, RC3H1

Column: pcbi.1010761.s009.xlsx-Endo_GEMs-V561
Genes (24): UNC13D, TPSB2, KLF10, MID1IP1, ZNF738, NBPF19, ADCY4, PACS1, PMEPA1, RBM26, ZNF461, AKAP5, GPBAR1, ZNF880, SCAI, SBF2, NUDT17, NFATC2IP, ABCB10, ACSL1, NHSL2, ELF3, ABHD15, TRAF6

Column: pcbi.1010761.s009.xlsx-Endo_GEMs-V562
Genes (24): HDAC10, LAMB3, KCNMA1, SNX9, DNAJC13, POLM, PIAS2, DUSP2, HTRA1, TRMT13, WDR5B, TOR1AIP2, FGD2, KLHL17, FKRP, HMGCS1, SBF2, PPP2R5A, ZNF84, SERPINB5, DYNLL2, GKAP1, SRGAP2, NCF4

Column: pcbi.1010761.s009.xlsx-Endo_GEMs-V563
Genes (26): APOOL, THUMPD1, TRMT6, TUBB, EPHX2, AGER, CWC25, CXCL16, IL11RA, LIPT2, TPPP3, SRRT, FAS, IGF2R, ALDH3A1, DAPK1, ZNF37A, SFT2D2, DKK1, OGT, NRAS, RCBTB2, ETNK1, ELL, NEK8, TUBGCP2

Column: pcbi.1010761.s009.xlsx-Endo_GEMs-V564
Genes (26): TNRC6A, CNNM3, SNIP1, UXS1, PPP1R9B, TIMP1, ADCY7, BCL2L11, ANGPTL4, LGALS3BP, NPL, NRL, MYL11, KLHL21, GDPD1, ITFG1, GEM, FLCN, KCTD21, RNF146, CC2D1A, PDZD4, TTLL3, LENG1, IGIP, POLR1F

Column: pcbi.1010761.s009.xlsx-Endo_GEMs-V565
Genes (27): TMEM127, KLHL24, CLN8, HIP1, KRT15, PDK3, E2F5, NAIP, FBN1, VAV3, UBASH3B, EGR1, DOCK11, PITPNC1, GTSF1, RHOT1, SUSD1, HECA, FOXK2, VPREB3, WDR11, PLAC9, SAMSN1, LTB4R, CSF1, MMP17, TNXB

Column: pcbi.1010761.s009.xlsx-Endo_GEMs-V566
Genes (25): SERPINB3, IL7R, WAPL, IRF2BPL, WASHC4, LYST, THAP6, SFT2D2, ELL2, LGALS3, TTC13, GTF2H2, ZNF107, SMAD1, RNF41, C21orf91, ASF1A, ADAMTS6, PRKACB, ZSWIM1, MXRA8, STK39, RBM26, CPEB2, PLXDC1

Column: pcbi.1010761.s009.xlsx-Endo_GEMs-V567
Genes (25): HGSNAT, ST6GALNAC6, AGGF1, HERC4, TOX2, SPEF2, ZNF787, GMFB, CLEC2D, ADAMTS9, RAP1GDS1, EHMT2, USP33, FBXW4, ZNF845, CTBP2, FGF7, C10orf95, CBFA2T3, RNFT1, ZHX2, APOBEC3D, C1QB, IKBKB, SCYL2

Column: pcbi.1010761.s009.xlsx-Endo_GEMs-V568
Genes (20): ZEB1, AGO3, SLF2, TTL, MAP4K5, RETREG3, ALG13, PDE4D, RCBTB1, POLM, FBXO34, ADAT2, B3GAT1, SLC16A11, URI1, CTSO, RHOV, IL6R, SMC1A, ZNF813

Column: pcbi.1010761.s009.xlsx-Endo_GEMs-V569
Genes (24): BRICD5, AFF1, KIF2A, ATG16L2, TMEM100, AXIN1, KANSL1, CAMK1, TBC1D4, EPCAM, NIBAN2, ECM2, MED13L, PTPRS, ZNF845, JOSD1, EGR3, CEMIP, ADHFE1, ZHX3, SULT1B1, KICS2, IRS2, ZSCAN12

Column: pcbi.1010761.s009.xlsx-Endo_GEMs-V570
Genes (27): PPP1R3D, CDCA7, CREB3L2, CCDC32, CNOT9, RAB13, MAP2K4, ZBTB26, PANK4, RANGRF, SENP3, ZNF18, GMFB, MICU2, SPON1, CEP85L, POC5, CXADR, DENND2C, ASGR2, IFI6, FAR1, AMDHD2, SIRPA, JADE2, LASP1NB, RSKR

Column: pcbi.1010761.s009.xlsx-Endo_GEMs-V571
Genes (26): CUL5, KRT14, CBR4, ANKMY1, ZNF546, IL10RA, ARAP2, WDR89, NEIL1, LETM2, KRI1, LY6D, TACSTD2, ZNF526, PLVAP, SPINT1, CRTAM, OTUD7A, PDZK1IP1, FURIN, GPATCH2L, NTHL1, RHOB, MFSD11, GZF1, DNASE1

Column: pcbi.1010761.s009.xlsx-Endo_GEMs-V572
Genes (25): TRIM35, STAMBPL1, MED14, SAMD1, SESTD1, TNFRSF10A, TOP2A, PKN2, RNF146, YJEFN3, RBM45, RAB24, PCYT1A, PABPC1L, KLC1, SIN3A, CTCF, GPR84, ZNF816, ANKMY1, MALL, BCL3, RGS16, RBM27, DENND1A

Column: pcbi.1010761.s009.xlsx-Endo_GEMs-V573
Genes (23): PRCD, SEL1L, EMP2, LMTK2, KLHL36, ADCY7, LGMN, ADNP, CWC25, ATR, BBIP1, SOCS1, MAL2, SLK, PGM2L1, FOXO4, PRSS27, FOS, DGKQ, SLC35A1, CDK11B, TSPAN13, H2AC6

Column: pcbi.1010761.s009.xlsx-Endo_GEMs-V574
Genes (22): ZNF426, PLPP3, TOR1AIP2, SUSD6, ZNF395, ZNF684, PPFIA1, WDFY2, ARRDC5, CDKN1A, CCDC136, SLC27A3, ZNF280B, ABHD15, SRF, SNX14, BICD1, LIMA1, NXF1, FSAF1, ZNF786, SNTB2

Column: pcbi.1010761.s009.xlsx-Endo_GEMs-V575
Genes (24): ZNF331, ARRDC2, TRIM73, F8A1, IPMK, ATF1, PSPC1, ARHGAP17, THAP2, ATP6V1B2, IL13RA1, NID1, MLH3, RAD17, LDLR, PRG4, SPRR2A, ALOX5AP, C6orf132, OASL, GCLM, UPF3B, RENBP, FABP3

Column: pcbi.1010761.s009.xlsx-Endo_GEMs-V576
Genes (24): ZNF124, CLDN15, KRT19, BASP1, N4BP3, TMEM40, GTF2IRD2B, FCGR2B, ARHGAP11B, MROH8, DENND10, F2R, MDK, DAPK2, CSAD, SOS1, HSPH1, BACH2, C6orf47, ADCK1, RNFT1, CCAR2, AMFR, TDRD9

Column: pcbi.1010761.s009.xlsx-Endo_GEMs-V577
Genes (25): RRM2, TSHZ2, RAB33A, FLT4, ATXN3, FANK1, KBTBD8, TP53I11, PDGFRL, CPLX1, NEK5, ANKRD52, RPGR, TRIM66, RIT1, TMEM273, ZNF320, EHBP1L1, CD1C, SH2D3C, LETMD1, DDX10, ETV7, CLIC5, TLE4

Column: pcbi.1010761.s009.xlsx-Endo_GEMs-V578
Genes (27): ARHGEF15, MIB1, CUX1, MKLN1, PAQR6, KPNA2, GDF15, RAB12, ABCD4, FTH1, ZNF225, ZNF624, KLHL24, SCRN2, SMIM1, GFOD1, GRAP, S100PBP, TMT1A, ZNF813, SF3B3, RANGRF, HES1, KMT5B, TP53INP2, ARMCX4, MKNK2

Column: pcbi.1010761.s009.xlsx-Endo_GEMs-V579
Genes (23): FBXL20, TNRC6A, TFDP2, CD8B, ARAP2, FRMD8, CDK10, WDR7, FBXO41, ARB2A, ZNF92, DUSP4, CEMIP, LGALS7, SESN1, CCDC7, RBP5, LETM2, TARBP1, CDA, RPL7, CKAP4, NXF1

Column: pcbi.1010761.s009.xlsx-Endo_GEMs-V580
Genes (29): ABHD2, ZNF626, FOXO1, BCAT1, CDK5R1, VPS52, WDFY1, MED13L, NAB1, RASGEF1B, RPUSD2, PLEKHO2, CCL2, SERPING1, PIK3CD, CAPG, TRIM73, CPLX1, CAPN12, RAB33A, CABP4, RIC1, PYHIN1, HAUS3, QSOX1, CNNM3, TAL1, PPM1L, UACA

Column: pcbi.1010761.s009.xlsx-Endo_GEMs-V581
Genes (25): PABPC1L, ZSWIM9, H2AZ1, ZEB1, SLC16A4, PAPOLG, NEIL1, NDOR1, RDH5, CCDC146, TAGAP, CIART, RBP5, C2orf76, PLPP5, ERMAP, SETX, MCPH1, FOXJ3, ARHGEF15, YBX3, FOXK1, SOAT1, UBAP1L, LGR6

Column: pcbi.1010761.s009.xlsx-Endo_GEMs-V582
Genes (28): CRISPLD2, ABCA5, PRR14L, MED15, NAA30, HPS4, ZNF225, APOL3, HEMK1, PRPF39, APCDD1, TAPBPL, MSL2, ZNF641, PRKRIP1, ADCK1, FAM177B, HBA2, ID3, CCDC50, TAPT1, S1PR2, IL18R1, VPS37B, HK2, PRR12, SNAP47, IGHMBP2

Column: pcbi.1010761.s009.xlsx-Endo_GEMs-V583
Genes (25): MAP2K6, ITIH5, NPIPB15, SRRT, PRXL2A, PACS1, HVCN1, SELL, BLTP1, MED15, HYAL2, DHX40, RGCC, TRIM58, STXBP5, LAG3, SLC4A7, KYNU, CD83, SESTD1, STAT6, GSTA1, TDRD9, PRKAA1, ENPP4

Column: pcbi.1010761.s009.xlsx-Endo_GEMs-V584
Genes (20): RPL3, CHN1, ZNF267, MFSD11, SERP2, RAB4B, KLHL20, RRAS2, DSP, H4C5, GABBR1, MAP3K11, OMA1, OAS3, SLC25A26, CYSLTR1, LIMS2, ITFG2, TAMALIN, VSIG1

Column: pcbi.1010761.s009.xlsx-Endo_GEMs-V585
Genes (26): PELI1, USP7, CMTR2, MIEF1, TARS3, CNKSR3, LMTK3, NRGN, RADX, STK32C, NPL, CDKN2AIP, SNAI1, SAA1, SIRT1, SLC36A1, POLI, ZNF441, DTNBP1, MLLT11, GKAP1, SUGCT, PGBD4, ARHGAP24, HIP1, TLE4

Column: pcbi.1010761.s009.xlsx-Endo_GEMs-V586
Genes (26): CACNA2D4, AP4S1, JAG2, HPSE, TLE4, IFNG, NOXA1, CCL3, MPZL3, BAG5, SLC24A1, APPL1, HIPK3, ZNF525, COP1, CHORDC1, LMTK3, TUBE1, TTN, TMX3, SH3BP2, ZNF692, SEMA6B, RAD1, C18orf32, GABRP

Column: pcbi.1010761.s009.xlsx-Endo_GEMs-V587
Genes (23): H2BC21, ADIRF, LSR, GATA3, USE1, GDF15, RNF38, ESF1, ATP1B1, AGAP2, RPAP1, GNA13, ARHGEF11, OGG1, GPD2, METTL4, FLCN, IL9R, EZH1, DHRS1, PLCG2, CIITA, PTGS2

Column: pcbi.1010761.s009.xlsx-Endo_GEMs-V588
Genes (24): FZD10, PDS5A, CCP110, ZNF689, FANK1, CYP3A5, ZNF124, LSM14B, HSPH1, ZNF773, IL1R2, ABHD2, HINFP, TBC1D4, ZSWIM6, SYNPO, FRYL, KPNA5, ZNF134, CXCL1, APOBEC3F, CCL4, PGF, SPMIP8

Column: pcbi.1010761.s009.xlsx-Endo_GEMs-V589
Genes (23): TBP, PDGFD, DEFB1, MROH8, NID1, BLTP3B, SLC12A6, MLLT10, SFSWAP, ZNF100, EFHC1, NFATC1, TRIM41, ARL14EP, ADCY4, ABHD5, TMEM63A, CD24, CLASP1, HIPK1, EGR2, MPV17L, GPATCH2L

Column: pcbi.1010761.s009.xlsx-Endo_GEMs-V590
Genes (26): CCL4, PTPN12, UBR2, ZNF429, NR2F1, MCOLN1, GON4L, FAM184B, GARIN2, MCM3, SLC38A12, ZCCHC7, PRXL2A, ZNF550, SIRT1, BKGD, SLAMF1, PITPNC1, CDC14A, PARP6, POLH, HDAC7, ZNF7, DST, EDN1, TMEM191B

Column: pcbi.1010761.s009.xlsx-Endo_GEMs-V591
Genes (22): TFF3, CRIM1, UACA, TMEM181, ZSCAN18, XRCC4, SLC8B1, EML4, PDZK1IP1, RAB39B, NUDT16, H2AZ1, HMBOX1, NBR1, MTA2, FNIP2, SFXN5, DSC2, ZNF776, MSMB, P2RY8, CD1D
